Source: Rummagene, which extracts columns of genes from supplementary tables. Genes are given as human symbols even where the study used another organism, and not in the table's order.

Genes (6): FFAR2, SUCNR1, AGT, AGTR1, ACE, FFAR3
Column: ijms-22-02674.nxml--Gene
Caption: GeneTool Software (BioTools, Edmonton, AB, Canada). Primer efficiency between 1.8 and 2.2 was acceptable. **Table 4**  PCR primer sequencesGPR41GPR43GPR91Olfr78ReninPRRAGTACEAT1RR18S

Paper: PMC7961901
